Paper: PMC5481888
Source: Rummagene, which extracts columns of genes from supplementary tables. Genes are given as human symbols even where the study used another organism, and not in the table's order.

Column: 11689_2017_9202_MOESM2_ESM.docx-0-Gene; 11689_2017_9202_MOESM3_ESM.docx-0-Gene_Symbol
Caption: involvement of other epileptic encephalopathy genes, with diverse functions, in ASD (see Additional file **2**)  Evidence linking epileptic encephalopathy genes to ASD. (DOCX 218 kb)
Genes (34): ARX, CACNA1A, CDKL5, CHD2, ERBB4, FLNA, FOXG1, GABRA1, GABRB1, GABRB3, GABRG2, GRIN1, GRIN2A, GRIN2B, HCN1, IQSEC2, KCNQ2, KCNQ3, MEF2C, MTOR, NRXN1, PCDH19, PLCB1, PTEN, SCN1A, SCN2A, SCN8A, SETBP1, SIK1, SLC12A5, SLC35A2, SLC6A1, STXBP1, TCF4

Column: 11689_2017_9202_MOESM1_ESM.docx-0-Gene
Caption: not completely known, but it reaches high levels in some specific instances (Additional file **1**)  ASD and epilepsy features associated with monogenic epileptic encephalopathies. (DOCX 93 kb)
Genes (14): ARX, CDKL5, GRIN1, GRIN2A, HCN1, IQSEC2, KCNQ2, PCDH19, SCN2A, SCN8A, SIK1, SLC35A2, SLC6A1, STXBP1
